Paper: PMC6132555
Gene lists read by software from the paper's tables and supplementary files (Rummagene). Names were converted to human gene symbols, whatever the organism studied; row order is not kept.

Column: 10354_2018_Article_626.nxml--Factor
Caption: serves as a building block for steroid hormones, vitamin D, oxysterols and bile acids [**1**]  Selected factors implicated in cholesterol metabolismABCA1ABCG1ABCG5ABCG8ApoATF4ATF6GRP78HDLHMG-CoARIDOLINSIGIRE1LDLLDLRLXRNRF1PCSK9PERKRCTS1P, S2PSCAPSR-BISREBPUPR
Genes (16): LDLR, ATF4, SCARB1, ABCA1, SCAP, EIF2AK3, ATF6, HSD11B1, ERN1, MYLIP, ABCG8, NRF1, HSPA5, ABCG5, PCSK9, ABCG1
